Paper: PMC13712371
Gene lists read by software from the paper's tables and supplementary files (Rummagene). Names were converted to human gene symbols, whatever the organism studied; row order is not kept.

Column: mmc1.pdf-1-Protein
Genes (6): ABL1, EGFR, FYN, MAPK9, RIOK1, SRC
